Paper: PMC10930820
Gene lists read by software from the paper's tables and supplementary files (Rummagene). Names were converted to human gene symbols, whatever the organism studied; row order is not kept.

Column: animals-14-00768.nxml-Table_2-Gene_Name
Genes (7): CAT CYBB FADD IL10 NOX1 NOX4 SOD1
